Paper: PMC12557871
Source: Rummagene, which extracts columns of genes from supplementary tables. Genes are given as human symbols even where the study used another organism, and not in the table's order.

Column: 40001_2025_Article_3243.nxml-Table_1-Primer_name
Genes (8): CCL3, CD274, CMTM6, GAPDH, IL1B, IL6, NOS2, TNF
